Paper: PMC6940798
Source: Rummagene, which extracts columns of genes from supplementary tables. Genes are given as human symbols even where the study used another organism, and not in the table's order.

Column: ijms-20-06294.nxml--Gene
Genes (9): CD14, HMGB1, LBP, LY96, PPIA, TICAM1, TLR2, TLR4, TLR9
